Paper: PMC8248809
Gene lists read by software from the paper's tables and supplementary files (Rummagene). Names were converted to human gene symbols, whatever the organism studied; row order is not kept.

Column: Table_1.docx-0-Gene
Caption: and 138 up-regulated genes were identified according to the inclusion criteria (Figure 3 and **Supplementary Table 1**)  Differentially expressed genes between WASL knockdown group and normal control group  Click here for additional data file
Genes (213): ABI2, ADGRE2, ADGRG1, ADM, ADSS1, ALDOC, ANGPTL4, ANKRD37, AP2B1, APOBEC3A, APOBEC3A_B, APOBEC3B, APOC1, APOLD1, ARNT2, ARRDC3, ATF5, ATP11C, ATP6V1A, B3GALNT2, BIK, BLOC1S2, BNIP3, C1R, CA9, CADM1, CASP4, CCL5, CCNG2, CCPG1, CD93, CDCA7L, CDK6, CDKN1C, CEP44, CGA, CHD2, CIAO2A, CLK1, CNOT6L, CPA4, CPD, CRISPLD2, CSNK1E, CYBRD1, CYRIB, DAAM1, DIPK1A, DNAJC14, DTNA, DUSP5, DUSP9, EGLN3, EIF4EBP2, EIF4H, ELL2, ENTPD7, ERRFI1, EXOC7, FAF2, FAM13A, FAM20B, FBXO21, FOLR1, FSTL3, FTH1, GDF15, GLA, GLO1, GPRC5A, GTF2H1, H4C1, H4C11, H4C12, H4C13, H4C14, H4C15, H4C16, H4C2, H4C3, H4C4, H4C5, H4C6, H4C8, H4C9, HEY1, HK2, HLA-A, HLA-DMA, HPSE, HSP90B1, IDH2, IFT74, IGFBP3, IGFBP7, ISG20, JUN, KCTD9, KLHL42, KRABD4, LEPROTL1, LONRF1, LOX, MAFF, MARCHF6, MBOAT1, MCF2L, MRPL20, MSMO1, MT2A, MXI1, NATD1, NDRG1, NNT, NUCB2, NUP58, NUP98, OAF, OASL, OLR1, PCID2, PDK3, PFKFB4, PI16, PLAUR, PLEKHG1, PLIN2, PLSCR4, PMS2, PODXL, POLE3, PPFIBP1, PRDM7, PRMT6, PROCR, PTGES, PYGL, RAB27A, RAB2A, RAB31, RAB8B, RACGAP1, RAP1A, RAVER2, RC3H1, RGS10, RHOB, RHOU, RIMS1, RNASE4, SCAPER, SEPTIN11, SEPTIN8, SERPINB2, SERPINB3, SERPINB4, SGTB, SHMT2, SIVA1, SLC16A3, SLC16A6, SLC25A13, SLC2A14, SLC2A3, SLC35G2, SLC39A8, SLC7A2, SMTN, SNX12, SPARC, SPRED1, SPTBN1, SSBP2, STC1, SYDE1, TCIM, TENT5B, TGFBI, THRA, TIPARP, TMEM45A, TMPRSS3, TSLIG3A, TSN, UBA3, UBALD2, UBE2Z, UGT1A1, UGT1A10, UGT1A3, UGT1A4, UGT1A5, UGT1A6, UGT1A7, UGT1A8, UGT1A9, VKORC1L1, VLDLR, VWA5A, WASHC4, WASL, WDR26, WNT5A, XPR1, YPEL3, YY1, ZC3H11A, ZHX3, ZMIZ1, ZNF331, ZNF641, ZNF652, ZNHIT1
